Paper: PMC10763337
Gene lists read by software from the paper's tables and supplementary files (Rummagene). Names were converted to human gene symbols, whatever the organism studied; row order is not kept.

Column: 41021_2023_291_MOESM4_ESM.docx-0-Gene_Symbol
Caption: was used to integrate the top 60 genes most similar to NCAPD2 (Supplementary Table **3**)  Supplementary Material 4: Supplementary Table 3. The top 60 genes most similar to NCAPD2 in GEPIA2 database
Genes (60): ARHGAP11A ASPM BUB1 CCDC77 CCNA2 CCNB2 CCNF CDCA3 CDCA5 CENPF CENPI CENPO CEP55 CIP2A CKAP2L CLSPN DLGAP5 ESPL1 FOXM1 GINS1 GTSE1 HASPIN HJURP HMMR INCENP KIF11 KIF14 KIF18A KIF18B KIF20A KIF20B KIF23 KIF2C KIF4A LMNB1 LMNB2 MCM10 MCM2 MCM4 MCM8 MKI67 NCAPG NCAPH NOP2 NUSAP1 ORC1 PLK1 POLQ RACGAP1 RAD51AP1 RHNO1 SENP1 SGO1 SGO2 STIL TICRR TMPO TPX2 TTK ZNF384
